Paper: PMC11661034
Source: Rummagene, which extracts columns of genes from supplementary tables. Genes are given as human symbols even where the study used another organism, and not in the table's order.

Column: 40337_2024_Article_1175.nxml-Table_3-Clinician
Genes (7): C2, C3, C4A, C5, C6, C7, C9
